Gene lists read by software from the paper's tables and supplementary files (Rummagene). Names were converted to human gene symbols, whatever the organism studied; row order is not kept.

Genes (1228): NT5E, CADM4, ASGR1, CCDC90B, KIFC1, CTSH, STAT5A, BAG4, PNPLA2, CCNB1, RAB8B, ARHGAP1, GGH, IGF2BP2, SERPINH1, EXOSC7, IGSF8, RABIF, DIPK2A, POFUT2, DVL2, SERPINB1, TFB1M, CASP4, NDUFAF4, PON3, AHNAK, RAPH1, MRPL50, F11R, WARS1, RUFY1, BZW1, CCDC124, UPF3A, ZYX, UQCR10, SUMO3, AUH, CYFIP2, P4HA2, NSUN4, NTS, ETFB, ORM2, PAPSS1, TACC1, CDCA7L, GTF2H5, MBNL1, UBXN4, STK17A, PTPRF, ASRGL1, FNDC3A, AKR1C2, PRC1, TAF6L, HEATR5B, KRT23, TAPBPL, PFDN1, CLK2, RNPEP, PITHD1, UBE2J1, ATRN, CPOX, PPM1G, PDCL, GPC4, UQCRB, FKBP5, ATP6V1G1, PABPC4, ZNF362, UBE2V2, LARS1, ACSL1, TNIK, AARS2, RBMX, PLEKHA7, SPINDOC, IRF3, AJUBA, PXMP2, CTPS1, ALB, UBA3, PRRC1, PPP1R18, ZBTB7B, STIP1, ACSL4, SF3B4, INCENP, HTRA2, HTATIP2, PSME3, RBP7, LIG3, GFM1, ILF2, AMPD2, PHF3, CIZ1, JAGN1, FRAS1, AURKA, PAFAH1B3, ACAA2, GORAB, PNPT1, GSTZ1, ALDH2, USP13, RAB3GAP2, DCAF13, DCDC2, UXS1, LRP5, KLC2, POLR2L, GTF2F1, CPQ, AP3M1, LEMD2, NEDD9, RBM28, MAPKAPK2, ADAM9, KRT18, BSG, SSBP3, NDUFV1, FGB, EMG1, GPX7, GLO1, ARCN1, FAM120A, UGT2B4, AP2B1, ATPAF2, PPAN-P2RY11, RAP1GAP2, UAP1L1, WDR76, TMX4, METTL1, BPNT2, BET1L, PSME1, HSD11B2, CEBPZ, PRR11, NR5A2, STX6, MTHFD2, GCLM, ANLN, C1orf35, AHCYL2, PLIN3, H1-4, FBXO11, MTCH2, PRMT3, GYG1, MDH2, HEBP1, AGPAT3, SDF4, SCYL1, SORBS1, CYRIB, AKR1A1, MRPL13, WDR35, SRC, KRT7, ABHD16A, SCRN3, CLMN, STARD9, TK1, NDUFA9, MCM3, NOL10, OMA1, EHBP1L1, MRPS12, PCDHB2, TMEM120A, STK39, RNF40, SERPINF1, CRYAB, MKI67, PDP1, LGALS3BP, IARS1, ATPAF1, IL1RAP, EPHX1, SH2D4A, TIMM21, AP2A1, MCM2, FASTKD4, AKR1C1, NIBAN2, PDLIM5, HPS6, MAN1A1, HIP1, NUDCD1, SDC4, KARS1, NR2C2AP, NMNAT3, ITGA6, FBXO28, ARID3A, SLC20A2, HSD17B12, DSG2, ARSA, CMAS, GANAB, FLNB, UCKL1, TAF7, LDAF1, CHLSN, SRXN1, NDUFA8, POLR1G, PECR, ANXA13, POGLUT3, JUP, PRCP, TF, KRT8, NFXL1, CNPY3, VRK2, SPINT1, GTF2H3, KRT19, OLA1, SQLE, TSC22D2, TMSB10, PRKDC, CAMSAP3, RECQL, SHARPIN, KIFC3, FAM110C, ACAA1, HIP1R, EEFSEC, NARS2, RPRD1A, UTP6, ABHD11, ITPRID2, THYN1, LAMC1, SRSF5, EPS8L2, SH3TC1, CORO1B, ETNK1, SORT1, ZC3H11A, CEP85, ANKMY2, SLC29A2, TMEM214, RAB17, ALAD, TNFRSF10D, WDR4, CDR2L, DRG2, PRDX3, NUSAP1, TTI1, SHC1, KANK1, CHD3, GMPPA, SLC43A3, MAPK1, LZTFL1, GALNT3, SPAG1, IPO9, APMAP, PIK3C2A, CEBPG, DOCK7, H1-2, SENP3, UTP23, QDPR, IFI35, CAND2, ESF1, OGDH, CKAP4, CNPY4, APEX1, CDC16, KIF2C, NMD3, RAB32, RBP4, AIFM2, C1orf198, KIAA1143, NAT10, MRPL37, C6orf89, SGSH, GALK1, PSMD5, SCCPDH, SNTA1, KRT75, MBNL3, AIFM1, SRPRB, RNH1, ACADM, IDH1, PIK3R1, HNMT, SLC38A10, PKP4, ATP5IF1, YWHAZ, NDUFAB1, PRPF6, RXRA, ANXA9, STMN1, NR2F6, PARVA, HSD17B7, PLD5, SQSTM1, RPS19BP1, HECTD3, SLC35C1, RELA, SLC12A2, TIMM50, ARRB2, MDC1, PSPC1, PLK1, ISOC1, ARPC1B, SMAD5, TOR1B, IGF2R, ACTR1B, UPF1, GYS1, GOT2, ECHDC3, RAB3GAP1, RRAS2, ACAD10, NT5C2, FBL, RTKN, EIF4H, LGALS8, TRIP11, CLIC4, DLST, SUN2, XYLB, DECR2, ATP6V1E1, NEMF, MRPL19, BUB1B, IGFBP3, MRPL44, MYO1D, TOR4A, ATP6V1C1, MAPKAP1, MIA3, FAM111B, ETHE1, MCM5, SNX1, ALDH6A1, SDE2, AKR1B10, DDAH1, SHMT2, SRPK2, BSPRY, LAMC2, LASP1, PLEKHA4, PRKAR1A, RHOD, USP39, PTPN14, SCAMP3, PMM2, DNASE2, TPM3, MRPL18, EMC7, MACROD1, ECHS1, FADS2, FEN1, E2F6, NEK7, MRPL21, FCGRT, SH3PXD2B, G3BP2, PGP, LAP3, PAPSS2, NOC2L, FBN2, WFS1, XPO7, RAB3B, SPPL2A, NDUFS3, RBM45, TIPRL, PGGT1B, LRPAP1, BLVRA, YTHDF3, CCN1, TSNAX, CBX4, TMEM97, PEA15, ACSS3, PRCC, PI4K2B, FASN, APOL2, CAD, WDR1, C6orf132, MTA1, DYNLT1, NASP, RHOA, PPP6C, RPRD2, RAB2B, LYPLAL1, BICD2, DGUOK, TRMT61B, GAA, MPG, RAB4A, HSP90AB1, HNF4A, SOD1, ECT2, MRTO4, ENO3, FADS1, CLIC6, STOML2, MRAS, EPHA2, FLNC, GBE1, NAA40, CSNK1G2, CEACAM1, ACOX3, ERCC2, HECTD1, KIAA2013, GALT, PAAF1, CMPK1, EGFR, MRPL33, CD2AP, CTPS2, VAMP7, MAOA, ITGA3, MICALL2, GDF15, RHOG, KANK2, SPPL2B, COPB1, C1orf53, MRPL46, HADHB, IGFBP7, PTRHD1, TOR1A, COX6C, AIG1, TMA7, XPC, BCCIP, LRRC47, CTNNAL1, ALDH5A1, SLC44A1, PDIA2, VIM, ENPP4, GNPAT, FLII, HEATR3, ZNF706, LACTB2, GGA3, SLC15A1, MRM1, EHBP1, RBBP6, DFFA, CAPG, SH3BGRL, CARS2, LDHAL6A, ANXA7, PRKCD, PFKFB3, TUBGCP3, SUMO2, SAP30L, DCTPP1, REL, SMYD2, TJP1, ANXA6, CDKAL1, PRKAA1, SIGIRR, MAGED1, IRF2BP2, DNPEP, LPGAT1, RPF2, EDF1, PCYT2, UTP14A, PCMT1, PTK7, RAB43, EPN1, TBL3, INSR, ASAH1, ALDH18A1, EPB41L5, LIG1, BCAM, SLC4A7, RAP2A, LHPP, EXTL3, DENND2B, MAPK3, ASGR2, NUDT8, EMP2, EHD2, SCAMP2, UBXN7, MAP4K4, CD47, ALDH1B1, RLF, MRPL9, MSH2, LOXL2, VSNL1, SHCBP1, DEGS1, POLB, SNX30, NHERF2, PYCARD, AHR, UGGT2, DLAT, PUS1, MT2A, ATG9A, TGM2, CHM, ERP29, CD151, NHERF1, NMI, TFRC, SLC27A3, C17orf75, MAP3K11, POLR1H, PALS1, HMOX1, PLS1, TATDN1, LYAR, ESRRA, CC2D1A, PHKG2, SCD, RAC1, HEATR1, ANKRD10, SH3BP4, CERS2, MADD, GALNT2, ACAT1, LIMD2, TOLLIP, TPM1, TMEM63B, CUTA, FDPS, NDUFAF7, SLC75A1, PTPN11, NPC1, HSPB1, PRKAR1B, SDF2L1, AFF4, HIBCH, QTRT1, TXNDC11, XPO5, DST, GSTK1, UNC119, SARDH, PTPRG, TTC1, TBCA, SOAT1, PSAT1, TAF2, ACY1, MTHFD1L, RHOT2, TIMM44, ABCB6, SEMA3A, MMAB, AKT1, SLC1A5, PLBD2, ARPC2, PROS1, ADPRS, RNF213, NLRX1, COX7C, UFC1, ISG20, GIT1, TMEM87A, CAPRIN1, RALGAPA2, MYH14, CHST9, TTC4, HLTF, PKM, ATP5MK, FAM111A, RHOB, GNAQ, PMPCB, ISG20L2, GRHPR, AMOTL2, IRF2BP1, SAE1, EIF2AK3, NQO1, LTA4H, ARLN, STEAP3, TTC19, MRPL49, TM7SF2, BPHL, CAT, H2BC21, RFT1, NOL6, PGAM5, DCPS, SIPA1L2, SDHA, RELB, AIP, SLC25A20, AP2S1, UCHL1, CEBPA, MOCS2, ABAT, G6PD, GJA1, MTPAP, ZFP36L1, ARFIP2, MCM7, TRMT1, ASS1, WDR12, MLLT1, SAFB, LIMK2, OGDHL, ARHGEF28, MET, ASH2L, RNF25, PPIE, FTH1, PHRF1, KIN, GOLPH3L, MSN, AP2M1, CRYZ, PYGB, APOH, RAB34, FMO1, BIRC5, IMPA1, NOL11, NID1, CHMP7, PHC2, SEPSECS, MAP3K7, AFAP1, PTGES2, GOLM1, TRMT112, HPGD, NFKB2, RMND1, TNFAIP2, RBPMS, PPP1CB, TCEAL4, PTPN6, MRFAP1, PLA2G12B, ATP1A1, INF2, MRPL28, RAB6A, FHIP2A, NFKBIE, CHKA, HELZ, CLASRP, ATAD3A, TPRKB, SCARB1, RRM1, POR, AASS, NAPA, RFX5, SLC25A6, TNFRSF10B, ITPA, LRRFIP1, IMP4, TMEM38B, NAP1L4, PRDX6, FNBP1, NLN, SHPK, RP2, UBTF, YWHAQ, ADK, TRAPPC3, IFRD1, DTYMK, SF3B2, TUBB2B, CDCA8, CTBP2, GALK2, MRPL43, ANPEP, FNDC3B, POP1, LDHA, MAP4K2, TPRN, GPRIN1, SPIN1, CCDC50, ACP1, SSH3, PLCB3, HEXA, SFN, NGEF, MRPL39, PDZK1, HTT, BAD, VCL, VMA12, CC2D1B, SDCBP, CSRP1, SH3BP5L, PYCR1, YIPF4, DAAM1, DECR1, PRKD1, RTN1, CHST14, OSBPL3, OSBPL8, SLC25A29, PACSIN3, BOP1, VNN2, RARRES2, ALAS1, PPWD1, AP1G2, TSFM, ASPH, NDUFAF1, DUSP23, PIP4K2B, NOM1, RSL24D1, H6PD, NOP2, DNAJB6, ZNF609, ACO1, ITGA1, EEF1A1, TKT, CD81, EIF2D, LMAN1, GOLGA5, GFUS, XTBD1, PLOD2, KRT17, FANCD2, DDX21, DCBLD2, CPSF3, NF2, TTF2, TMOD2, PHLDB1, TGFB2, GRWD1, NFIX, LEMD3, RNASEH1, PEX19, CDH6, AADAC, GLDC, TGFBI, CALU, CTTN, MYO5B, BLTP3A, RAB2A, RAB1B, SYNGR2, HMGB2, PIR, GPT2, DBNL, TOR3A, PPIL4, PDIA6, TST, ITPR3, YKT6, YARS1, RBMS2, RRM2, C8orf82, STAT1, DDX27, MGST2, TRPV4, KIF20A, XPNPEP3, SWAP70, PKLR, SMTN, GNE, C6orf120, CLPTM1L, MFN2, NDUFAF3, ALDH1A1, TCIRG1, BRF1, AGK, TMEM43, HEXIM1, PARD6B, TOP2A, PRKAG1, NBN, TRIM24, LYPLA1, TOM1, SERPINA1, UGT1A1, PACSIN2, PACS1, COA4, NCAPG, PPIC, CCDC97, DIABLO, IPO7, DNMT3A, MALSU1, MBNL2, GOT1, RCOR3, CYB5A, TPST1, PLEC, GIPC2, DNM1L, RAB10, CAPN1, GLG1, LANCL1, NPTN, QSOX2, TRIP10, TTC38, AGMAT, ERC1, TRMT6, ZFP91, CHST13, UBE2Q1, ILF3, WNK2, FBP1, HSD17B4, OSBP, CHIC2, KCTD10, KRT80, ZDHHC24, NUDC, PPA1, SET, ECPAS, MRPL24, TRIM47, PSPH, WDHD1, GNS, PEX16, CLIC1, RBM27, FAM110B, GHDC, GNPDA2, PDCD4, GLYATL1, DTNA, RIOK2, NUMA1, EPS15, ATL3, SLC26A6, CTSZ, HAL, NR3C1, PLXND1, CYB5R3, H1-1, TRPT1, NOL7, HSPA6, LGALS1, TEX264, CRYM, CPT1A, TMEM51, NENF, MIOS, MPI, UTP15, PCCA, IARS2, VCPIP1, FAAH, ECI1, IRS2, AURKB, SMG7, NANS, MAP2, CRIP1, RBM17, OTUD6B, WRN, CALCOCO2, CTNND1, CYP51A1, STAP2, KDM4B, VTN, GNL1, GUSB, RARS1, NEDD1, IPO5, HACL2, PPP2R2A, HSPA9, CAMK2D, CDKN2A, NNT, TUBA4A, TM9SF2, TBCC, PRKD2, PHYH, CNN3, ALDH9A1, S100A10, PHPT1, DHRS4, ADAR, BUD31, GPC3, UBA1, SLC25A1, LAMP2, KRT85, MAU2, DPYSL2, FADD, DPP3, NCSTN, TSPO, QPCTL, RALGAPB, DBN1, PRKAR2A, ARL2, IKBIP, CCN2, POLE4, NFKB1, CHSY1, CLIP1, DPP4, FAM8A1, WDR43, CRIP2, MCM6, DCTD, SCRIB, TMEM41B, ALDH3A2, GTF2E2, PXMP4, DPY30, ATP6V1B2, TAF15, XRCC6, UQCRC1, CTSC, LOXL4, TELO2, DOCK8, CTHRC1, ACOT13, FNBP1L, TRIP13, C3, USP11, POFUT1, SFXN1, CRKL, BRAT1, RASA1, PC, SLC1A4, EIF4EBP1, GRAMD4, HEXB, DNAJC7, SLC30A7, ZNF280C, TAPBP, CHCHD2, TRMT2B, NDUFAF5, DSN1, DBT, MMUT, ANP32A, BCR, GTF2H4, STBD1, ALDOC, YARS2, SLC30A5, NUCB2, DOP1B, HSD17B2, ADCK5, SLC4A4, CASP3, EFTUD2, PLEKHA5, AIMP1, REEP4, CHDH, LETM1, PPFIBP2, AKAP12, NTPCR, CD74, DDX1, GGPS1, CHMP2B, GTF3C4, HSPG2, WNK1, COTL1, SNTB1, HMGA1, LIMS1, CCDC6, TPX2, MINPP1, MOCS1, GLS, EPB41L2, UQCRC2, LAMB1, DUSP9, DHRS11, SNRNP40, GPCPD1, ZHX2, FABP5, HMGCS1, SIRT3, MCAM, SFT2D2, EIF3A, PDZD8, RAB1A, SARS2, TUFM, CIAO2A, DNAH8, GLUD1, PROX1, MCU, SCD5, DEPDC1B, CYP27A1, ADPGK, SLC2A6, MPZL2, USP47, SULT1C2, CP, SLC67A1, OCIAD1, SLC16A3, FUCA2, STARD7, GM2A, PARP14, PPP2CB, SYVN1, ST6GAL1
Column: pnas.2318619121.sd02.xlsx-Significant-LIMMA-Gene_Symbol

Paper: PMC11067037
